Paper: PMC11335254
Gene lists read by software from the paper's tables and supplementary files (Rummagene). Names were converted to human gene symbols, whatever the organism studied; row order is not kept.

Column: 18_2024_5375_MOESM2_ESM.docx-2-Gene_Symbol; 18_2024_5375_MOESM2_ESM.docx-4-Gene_Symbol
Genes (8): CD53, CDH16, CLEC5A, CXCL13, FCER1G, IYD, MRC1, PGC

Column: 18_2024_5375_MOESM2_ESM.docx-3-Gene_Symbol
Genes (27): AXIN2, CCL19, CD53, CDH16, CHI3L1, CLEC5A, CTSS, CXCL13, CYP4B1, FCER1G, FCGR2B, FKBP11, GPNMB, GPR34, HK3, HMGCS2, HVCN1, ITGB2, IYD, KCNK13, KYNU, MRC1, P2RY13, P2RY6, PGC, SLC6A12, TREM2

Column: 18_2024_5375_MOESM2_ESM.docx-5-Gene_Symbol
Genes (25): AXIN2, CCL19, CD53, CDH16, CHI3L1, CLEC5A, CTSS, CXCL13, CYP4B1, FCER1G, FCGR2B, FKBP11, GPNMB, GPR34, HK3, HMGCS2, HVCN1, ITGB2, IYD, KCNK13, KYNU, MRC1, P2RY13, P2RY6, PGC

Column: 18_2024_5375_MOESM2_ESM.docx-6-RFE_signature
Genes (5): CDH16, CTSS, FCGR2B, IYD, P2RY13

Column: 18_2024_5375_MOESM2_ESM.docx-18-id_exposure_1; 18_2024_5375_MOESM2_ESM.docx-18-id_outcome
Genes (5): CCL2, CXCL1, CXCL8, IL6, TNF
